Paper: PMC5598236
Source: Rummagene, which extracts columns of genes from supplementary tables. Genes are given as human symbols even where the study used another organism, and not in the table's order.

Column: 40694_2014_5_MOESM8_ESM.xls-0105-02-Unnamed_4
Caption: CA (Figure 5B). The complete set of overlapping genes is provided in Additional file **8**  Additional file 8: Table S8.: List of overlapping genes from Venn Diagram analysis. (XLS 370 KB)
Genes (16): EDF1 DPM1 SLC31A2 GUK1 TIMM13 TPM1 RAB1A PPIP5K1 LSM2 GAD1 TIMM10 TRAPPC3 PADI1 PPP1R7 TEAD2 ALG5
